Gene lists read by software from the paper's tables and supplementary files (Rummagene). Names were converted to human gene symbols, whatever the organism studied; row order is not kept.

Genes (486): ABCF1, ACACA, ACTG1, ADAR, ADD1, AGO1, AGO2, AHSA1, AKAP13, AKAP8, AKAP9, ALDH18A1, ALDOA, ALG13, ALYREF, ANG, ANKRD17, ANXA7, APOBEC3C, APOBEC3G, AQR, ASCC1, ASCC3, ATAD2, ATAD3A, ATP5F1A, ATXN2, ATXN2L, BCCIP, BCLAF1, BICC1, BOLL, C2CD3, CALR, CAPRIN1, CAPZA2, CAPZB, CASC3, CBX1, CCAR1, CCDC124, CCDC9B, CCN1, CCT3, CCT6A, CD24, CDC37, CDC5L, CDC73, CDK1, CELF1, CELF2, CHCHD3, CIP2A, CIRBP, CNOT1, CPEB1, CPEB4, CRKL, CRYAB, CSDE1, CSE1L, CSNK1A1, CSTF1, CTNND1, DAZAP1, DAZAP2, DAZL, DCP1A, DCP1B, DCTN1, DDX1, DDX17, DDX21, DDX3X, DDX3Y, DDX50, DDX6, DGCR8, DHFR, DHX30, DHX33, DHX36, DHX57, DIMT1, DIS3L2, DKC1, DROSHA, DSP, DST, DSTN, DTX3L, DUSP12, DZIP1, DZIP3, EDC3, EDC4, EEF2, EIF2AK2, EIF3A, EIF3B, EIF3C, EIF3D, EIF3E, EIF3G, EIF3H, EIF3I, EIF3J, EIF3K, EIF3L, EIF3M, EIF4A1, EIF4A2, EIF4A3, EIF4B, EIF4E, EIF4ENIF1, EIF4G1, EIF4G2, EIF4G3, EIF4H, EIF5A, ELAVL1, ELAVL2, ELAVL3, ELAVL4, ENDOV, EPPK1, EPRS1, EWSR1, FAM120A, FAM120C, FASTK, FBL, FBRSL1, FHL1, FLNB, FMR1, FNDC3B, FUBP1, FUBP3, FUS, FXR1, FXR2, G3BP1, G3BP2, GEMIN8, GIGYF2, GLE1, GLUD1, GNB2, GRB2, GRSF1, GSPT1, GTF2I, GTF3C1, GTF3C4, H1-0, H1-10, H4C1, HABP4, HADHA, HDAC6, HDLBP, HELZ, HELZ2, HNRNPA0, HNRNPA1, HNRNPA2B1, HNRNPA3, HNRNPAB, HNRNPC, HNRNPD, HNRNPDL, HNRNPF, HNRNPH1, HNRNPH2, HNRNPH3, HNRNPK, HNRNPL, HNRNPM, HNRNPUL1, HSP90AA1, HSPA4, HSPB1, HSPD1, IBTK, IFIH1, IGF2BP1, IGF2BP2, IGF2BP3, ILF2, ILF3, IPO4, IPO7, IPPK, KARS1, KDM3B, KEAP1, KHDRBS1, KHSRP, KIF1B, KPNA1, KPNA2, KPNA3, KPNB1, LANCL1, LARP1, LARP1B, LARP4, LARP4B, LARP6, LAS1L, LEMD3, LIN28A, LIN28B, LSM12, LSM14A, LSM14B, LUZP1, MACF1, MACO1, MAGED1, MAP4, MAPRE1, MARS1, MBNL1, MBNL2, MCRIP1, MCRIP2, MED12, METAP2, MEX3A, MEX3B, MEX3C, MEX3D, MKI67, MKRN2, MOV10, MRTO4, MSH6, MSI1, MSI2, MTHFD1, MTOR, MYO6, NCAPD3, NCOA3, NELFE, NFX1, NKRF, NOLC1, NONO, NOSIP, NPM1, NRG2, NSUN2, NUFIP2, NUP205, OAS2, OASL, OGG1, OSBPL9, OTUD4, P4HB, PABPC1, PABPC4, PAK4, PALLD, PARG, PARK7, PARN, PARP12, PARP14, PARP15, PATL1, PAX1, PC, PCBP1, PCBP2, PDAP1, PDLIM5, PEF1, PEG10, PELO, PFN1, PGAM5, PIWIL4, PKP1, PKP3, PLK1, PLOD1, PNPT1, POC1B, POLR2B, POM121, PPP1R10, PPP1R8, PPP2R1A, PQBP1, PRDX1, PRKDC, PRKRA, PRMT1, PRPF40A, PRRC2A, PRRC2B, PRRC2C, PSMA4, PSMD2, PSME3, PSPC1, PTBP1, PTBP3, PUM1, PUM2, PURA, PURB, PXDNL, PYCR1, QKI, R3HDM1, R3HDM2, RAB1A, RACK1, RALY, RAN, RBBP4, RBFOX1, RBFOX2, RBM14, RBM15, RBM17, RBM25, RBM3, RBM38, RBM4, RBM42, RBM47, RBM4B, RBMS1, RBMS2, RBMX, RC3H1, RC3H2, RCC1, RCC2, RECQL, RFC3, RFC4, RIGI, RNASEL, RNF214, RO60, RPL36AL, RPL7, RPS11, RPS19, RPS24, RPS25, RPS3, RPS6, RPS6KA3, RPS6KB1, RPS6KB2, RPTOR, RRBP1, RTCB, RTRAF, SAFB2, SAMD4A, SAMD4B, SCAPER, SEC16A, SEC24C, SEC61B, SECISBP2, SERBP1, SF1, SFPQ, SKIC8, SLBP, SMAP2, SMC4, SMG5, SMG6, SMN1, SND1, SNRNP200, SOAT1, SPAG5, SPATS2, SPATS2L, SRI, SRP14, SRP68, SRP9, SRRM2, SRSF1, SRSF10, SRSF2, SRSF3, SRSF4, SRSF5, SRSF7, SRSF9, STAT1, STAU1, STAU2, STIP1, STRAP, STUB1, SUGP2, SYNCRIP, TAF15, TARDBP, TCP1, TDRD3, TDRD7, TENM2, THOC2, THRAP3, TIA1, TIAL1, TMPO, TNKS, TNPO1, TNPO2, TNRC6A, TNRC6B, TOMM34, TOP3B, TPM1, TPM2, TPR, TRA2A, TRA2B, TRAF2, TRIM25, TRIM56, TRIP6, TSC2, TSLIG3A, TUBA1C, TUBA4A, TUBB4B, TUBB8, TUFM, TUT4, TXN, U2AF1, UBA1, UBAP2, UBAP2L, UBQLN2, UPF1, USP10, UTP18, VCP, WDR47, WDR62, XPO1, XRN1, XRN2, YARS1, YBX1, YBX3, YLPM1, YTHDF1, YTHDF2, YTHDF3, YWHAB, ZBP1, ZC3H11A, ZC3H13, ZC3H14, ZC3H7A, ZC3H7B, ZC3HAV1, ZCCHC14, ZCCHC2, ZCCHC3, ZCCHC8, ZFP36, ZNF326, ZNF638
Column: 44319_2024_284_MOESM2_ESM.xlsx-Feuil1-Dataset_EV1_List_of_RNA-binding_proteins_whose_transcript_expression_is_increased_during_the_initiation_of_pancreatic_tumorigenesis

Genes (106): AGO1, AKAP1, ANKZF1, ARMC6, ATP5MF-PTCD1, ATXN2L, BICC1, CAPRIN1, CDC23, CPEB4, CPSF2, DDX17, DDX50, DIAPH3, DNAJC21, EIF3M, ELAVL2, ESRP2, FAM120A, FAM120C, FMR1, FNBP4, FNDC3B, FXR2, G3BP1, G3BP2, GNAO1, GNAQ, HEXIM1, HNRNPDL, HPS6, HSPA14, IGF2BP3, IK, LAMP1, LARP1, LARP4B, LSG1, LSM14B, LTV1, LYAR, MCAM, MKRN3, MMS19, MOV10, MPLKIP, MSH6, MYPN, NAA15, NAF1, NCBP2, NCBP3, NFKB2, NOL6, NUFIP2, NUP153, NUP160, OTUD4, PABPC1, PABPC4, PAIP1, PAIP2, PATL1, PCNP, PDXK, PHAX, PON1, PPID, PRRC2A, RAB11FIP5, RBM27, RBM33, RBM39, RBM47, RBM8A, RBMXL1, SACK1B, SAMM50, SECISBP2, SERPINB12, SIRT6, SLC16A1, SMG5, SMG6, SMN1, SNRPB2, SQOR, SRFBP1, SRSF10, SSBP1, STAU1, STRBP, TAP1, TFCP2, TNRC6A, TOP3B, TTC27, UBAP2L, USP10, WDR33, YTHDC2, YTHDF3, ZC3H15, ZNF281, ZNF326, ZNF598
Column: 44319_2024_284_MOESM3_ESM.xlsx-Feuil1-Unnamed_1

Genes (266): ADNP, AFG3L2, AHSA1, AIP, ALDH1A2, ALDH9A1, ANK1, AP3S1, APBB1IP, ARG1, ARHGEF6, ASCC2, ATP5PF, ATP6V1H, ATXN2L, AURKAIP1, BCKDHA, BIRC6, BLVRB, BMS1, BOP1, C8B, CACYBP, CALML3, CAPRIN1, CARHSP1, CASP8AP2, CAT, CAV1, CCAR2, CCDC149, CCPG1, CDIPT, CLEC10A, CLIP2, CNOT3, CNPY2, COBL, COG1, COG2, COL18A1, COL5A1, COPS2, COPS3, COPS6, COPZ1, COX5A, CRYZL1, CTBP1, CTH, CTSA, CUL1, DAPK1, DDAH2, DDX39A, DEPTOR, DERA, DLAT, DNM2, DOCK2, DOCK8, DPYSL2, DTD1, DUS3L, DYNC1LI2, EEF1E1, EIF2B4, EIF3G, ELAVL1, ELOB, EWSR1, EXOC1, EXOC2, EXOC7, FAM76B, FCGR1A, FCRLA, FILIP1L, FIS1, FKBP1A, FMNL3, FNTA, G3BP1, G3BP2, GAK, GAMT, GAS7, GDI2, GNPDA1, GPC4, GPD2, GPX3, GRTP1, GTF2F1, GTF3C4, H1-0, H2BC21, HMGA1, HMGB2, HP, HSD17B4, HSPA1L, IKBKG, IMP4, ITGA3, ITGAM, IVNS1ABP, JPT2, KRI1, KRR1, KRT33B, KRT35, KRT82, KRT85, LAS1L, LILRB3, LIPA, LPGAT1, LRP1, LSM12, LUC7L3, LYN, MAGT1, MANF, MAP1S, MAP2, MAP2K1, MAPK1, MAPK8, MLPH, MPP1, MRPL12, MRPL15, MRPL21, MRPL24, MRPL3, MRPL38, MRPL4, MRPL46, MRPL49, MRPS26, MRPS28, MRPS9, MTMR2, MVP, NCEH1, NCKAP1L, NDUFA13, NDUFS8, NFKB1, NMI, NOLC1, NPM3, NR1I4, NRAS, NT5E, NUCB1, NUDT21, NUFIP2, NUP214, OGDH, OGN, OXSR1, P4HA1, PABPC1, PADI4, PAFAH1B2, PAFAH1B3, PAK2, PARP2, PARP3, PBXIP1, PCNA, PDCD10, PDHA1, PDHB, PDHX, PES1, PGK2, PHLDB2, PIP4K2C, PLEC, PLG, PON1, PPIH, PPL, PPP1R21, PPP6R1, PREP, PRPF19, PRPF40A, PRPSAP2, PRRC1, PSMB9, PSMD10, PSMG1, PTBP3, PTPA, PYCR1, RAB14, RAE1, RAP1GAP, RAP2B, RASAL3, RBCK1, RBKS, RBM15, RBM25, RCC1, RELA, RICTOR, RIPK3, RO60, RPF1, RRP1, RRP12, RRP15, RRP7A, SAP18, SARDH, SCAMP2, SERPINB10, SF3B2, SFN, SH3BP1, SH3PXD2B, SKAP2, SKIC8, SLC39A7, SLK, SMAP2, SMARCE1, SNRNP40, SNRNP70, SNX1, SNX4, SPCS1, STX7, SYNE1, TAMM41, TBCB, TERF2, TIPE2, TMOD2, TNPO1, TOE1, TOMM20, TREX1, TRIP4, TSLIG3A, TSLIG3C, TUBB4A, TXNRD1, UBE2M, UBE2N, USP10, UTP14C, VAV1, WASF2, WASHC3, WASHC5, XRN2, YTHDC1, ZC3HAV1, ZNF638, ZNRD2
Column: 44319_2024_284_MOESM3_ESM.xlsx-Feuil1-Unnamed_3

Genes (196): A2M, ACADS, ADNP, ALAD, AP1G2, AP3D1, APOBEC1, ARHGEF6, ARPC1A, ATP1B1, BAG6, BCKDK, BLVRB, BYSL, C1QA, C1QB, C1QC, C8B, CAPRIN1, CAPZB, CBX3, CCPG1, CFB, CHTOP, CKMT2, CNOT3, CNPY2, COG2, COL5A1, COMMD9, COQ8A, COX5A, COX5B, COX7A1, CPA3, CPA4, CTNND1, DAD1, DERA, DHRS7B, DLAT, DNTTIP2, DUS3L, EEF1D, EEF1E1, ERO1A, FAM120C, FAM76B, FNBP1, FXR2, G3BP1, G3BP2, GCA, GGT1, GRHPR, GRTP1, GSPT1, GSTA4, H2BC21, H4C16, HECTD3, HHATL, HK3, HP, HPX, HSD17B12, HSPA1L, IGBP1, ITIH1, ITIH2, IVNS1ABP, JPT2, KANK2, KANK3, KLC4, KRI1, KRR1, KRT10, KRT15, KRT2, KRT23, KRT31, KRT33A, KRT33B, KRT4, KRT72, KRT73, KRT76, KRT8, KRT83, KRT84, LARP1B, LDB3, LSM14A, LSP1, MAGT1, MCFD2, METTL13, MND1, MRPL3, MRPL9, MRPS10, MSR1, MTPN, MYH2, MYL1, MYOM3, NAGK, NDUFA9, NDUFB10, NDUFV2, NFX1, NFXL1, NHERF1, NOL6, NOLC1, OTUD3, PALM2AKAP2, PDAP1, PDHA1, PDHX, PDLIM4, PDLIM5, PDLIM7, PGAM2, PGK2, PLEKHA6, POLR2H, PON1, PPP1CB, PRPSAP1, PRPSAP2, PSAT1, PSMD9, PTMA, PTPN11, PUM2, PVALB, PXN, RAB27A, RAE1, RANBP2, RASEF, RBMS3, RCC1, RCL1, RDH11, RICTOR, RO60, RPL39, RPS27, SACK1H, SAFB, SARDH, SCAMP2, SCFD1, SDHA, SEC13, SEC23IP, SEPTIN6, SERPINB10, SERPINC1, SERPINF2, SH3PXD2B, SHMT2, SKIC8, SLC2A3, SLTM, SMARCC2, SMARCE1, SMU1, SORBS1, SORBS2, SP3, SQSTM1, STEAP3, STK39, STK4, SUCLA2, SYNE1, SYNE2, TBC1D10B, THBS1, TMPO, TOP3B, TPM1, TRAPPC3, TTN, TXLNA, UQCRB, USP10, USP14, VIM, VPS51, XDH, XRN2
Column: 44319_2024_284_MOESM3_ESM.xlsx-Feuil1-Unnamed_5

Paper: PMC11549491
